Paper: PMC8052152
Gene lists read by software from the paper's tables and supplementary files (Rummagene). Names were converted to human gene symbols, whatever the organism studied; row order is not kept.

Column: OMCL2021-2732435.nxml--Gene
Caption: designed using the primer3 plus, a free online bioinformatics tool, which is enumerated in **Table 1**  List of primers and its sequences used for the studyNRF2GPxSODNQO1HO1GRP78PERKCHOPATF 6GAPDH
Genes (6): DDIT3 EIF2AK3 GAPDH HSPA5 NQO1 SOD1
